Paper: PMC9597614
Gene lists read by software from the paper's tables and supplementary files (Rummagene). Names were converted to human gene symbols, whatever the organism studied; row order is not kept.

Column: fonc-12-999643.nxml--Gene
Caption: radioresistance (71). The DNA repair molecules and gene regulation cervical cancer are summarized in **Table 1**  List of DNA repair molecules and gene regulation in cervical cancer after radiotherapyRAD 51Ku 70Ku 80MRNDNA-PKcsPARP1RIZP73XAV939P53PXN
Genes (6): PARP1 PRDM2 TP53 TP73 PRKDC PXN
